Gene lists read by software from the paper's tables and supplementary files (Rummagene). Names were converted to human gene symbols, whatever the organism studied; row order is not kept.

Genes (9): ARL2BP CERKL EYS MERTK PCARE RP1 RPE65 RPGR USH2A
Column: 1806-9282-ramb-69-05-e20221073.nxml--Gene
Caption: silico protein prediction results of the novel mutations are presented in Tables 2 and **3**  Pathogenicity predictions for the 11 novel variants in RP genes reported in the present studyARL2BPPCARECERKLEYSRP1MERTKUSH2ARPGRRPE65

Genes (10): ATP5PF F10 F11 F12 F2 F3 F5 F7 F8 F9
Column: 1806-9282-ramb-69-05-e20221073.nxml--Family

Paper: PMC10204840
